Paper: PMC11217000
Gene lists read by software from the paper's tables and supplementary files (Rummagene). Names were converted to human gene symbols, whatever the organism studied; row order is not kept.

Column: 41366_2024_Article_1501.nxml-Table_1-Gene
Genes (17): PIK3CD PIK3CG AKT2 PIK3R3 PIK3R2 PIK3C2B PIK3C2A PIK3C2G INSR AKT1 PIK3C3 PIK3R4 PIK3CB PIK3R5 IRS1 IRS2 PIK3R1
